Gene lists read by software from the paper's tables and supplementary files (Rummagene). Names were converted to human gene symbols, whatever the organism studied; row order is not kept.

Genes (40): ACKR4 ANXA5 APLP2 AZGP1 B2M BCAP31 BTN1A1 C1QA C1QC C1S CALR CCL25 CCN2 CD47 CD63 CD74 CD9 CLEC3B EPCAM FTH1 FTL HM13 HSPA1L IFITM2 IL10RB IL25 IL36R ITGB1 LGALS1 MIF MME MUC1 PIGR PRDX1 PRDX2 PSMD8 SERPING1 THBS1 THY1 TPT1
Column: srep35011.nxml--Gene
Caption: MHC I and II. The 50 most highly expressed immune transcripts are shown in **Table 2**  Top 50 most highly expressed immune transcripts in the early lactation mammary transcriptomeFTH1BTN1A1AZGP1MHCIFTLTPT1MUC1CD74B2MCD63PIGRCCL25CD9PRDX1Phci7C1QAMHCII-DABMHCII-DAAC1SCTGFPhci1IFITM2SERPING1THBS1HSPA1LC1QCANXA5CALREPCAMCLEC3BCCLK4CD47ACKR4APLP2BCAP31MIFHM13PRDX2ITGB1LGALS1DAP1THY1PSMD8FCGR2MMEIL25IL1RL2IL10RB

Paper: PMC5054531
